Gene lists read by software from the paper's tables and supplementary files (Rummagene). Names were converted to human gene symbols, whatever the organism studied; row order is not kept.

Genes (7): MT-ND1, NDUFS2, NDUFS3, NDUFS7, NDUFS8, NDUFV1, NDUFV2
Column: 41467_2024_46018_MOESM1_ESM.pdf-12-Subunit_Name; 41467_2024_46018_MOESM1_ESM.pdf-26-Subunit_Name

Genes (8): NDUFA11, NDUFA13, NDUFA3, NDUFA8, NDUFB2, NDUFB3, NDUFB4, NDUFB5
Column: 41467_2024_46018_MOESM1_ESM.pdf-15-NDUFA1

Genes (7): NDUFB10, NDUFB11, NDUFB7, NDUFB8, NDUFB9, NDUFC2, NDUFS5
Column: 41467_2024_46018_MOESM1_ESM.pdf-16-NDUFB6

Genes (6): CYC1, UQCR10, UQCRB, UQCRFS1, UQCRH, UQCRQ
Column: 41467_2024_46018_MOESM1_ESM.pdf-18-MPP-β

Genes (8): CYC1, MT-CO1, MT-CO2, UQCR10, UQCRB, UQCRFS1, UQCRH, UQCRQ
Column: 41467_2024_46018_MOESM1_ESM.pdf-22-MPP-α

Genes (9): MT-ND3, MT-ND4, MT-ND4L, MT-ND5, MT-ND6, NDUFA2, NDUFA5, NDUFA6, NDUFA7
Column: 41467_2024_46018_MOESM1_ESM.pdf-27-ND2A

Genes (7): NDUFA1, NDUFA11, NDUFA13, NDUFA3, NDUFA8, NDUFB2, NDUFB3
Column: 41467_2024_46018_MOESM1_ESM.pdf-29-Unnamed_0

Genes (9): NDUFB10, NDUFB11, NDUFB4, NDUFB5, NDUFB6, NDUFB7, NDUFB8, NDUFB9, NDUFC2
Column: 41467_2024_46018_MOESM1_ESM.pdf-30-Unnamed_0

Genes (41): MT-ND1, MT-ND3, MT-ND4, MT-ND4L, MT-ND5, MT-ND6, NDUFA1, NDUFA10, NDUFA11, NDUFA12, NDUFA13, NDUFA2, NDUFA3, NDUFA5, NDUFA6, NDUFA7, NDUFA8, NDUFA9, NDUFB1, NDUFB10, NDUFB11, NDUFB2, NDUFB3, NDUFB4, NDUFB5, NDUFB6, NDUFB7, NDUFB8, NDUFB9, NDUFC1, NDUFC2, NDUFS1, NDUFS2, NDUFS3, NDUFS4, NDUFS5, NDUFS6, NDUFS7, NDUFS8, NDUFV1, NDUFV2
Column: 41467_2024_46018_MOESM1_ESM.pdf-33-Unnamed_1

Genes (10): COX4I1, COX5A, COX5B, COX6A1, COX6B1, COX6C, COX7A1, COX7B, COX7C, COX8A
Column: 41467_2024_46018_MOESM1_ESM.pdf-36-Unnamed_1

Paper: PMC10884005
